Source: Rummagene, which extracts columns of genes from supplementary tables. Genes are given as human symbols even where the study used another organism, and not in the table's order.

Genes (8): RPS15 RPS16 RPS17 RPS18 RPS19 RPS20 RPS21 RPS23
Column: 41467_2024_48866_MOESM2_ESM.pdf-18-Unnamed_1

Paper: PMC11126583
